Source: Rummagene, which extracts columns of genes from supplementary tables. Genes are given as human symbols even where the study used another organism, and not in the table's order.

Genes (12): ARID1A CDH1 EGFR FAT3 LRP1B MSH2 PRKDC SMAD2 SMAD3 SOX9 TGFBR1 TGFBR2
Column: cancers-17-03275.nxml-Table_1-Altered_Gene

Paper: PMC12524201
